Source: Rummagene, which extracts columns of genes from supplementary tables. Genes are given as human symbols even where the study used another organism, and not in the table's order.

Genes (5): MAOB, MAP2K1, MAOA, LYN, LYPLA1
Column: 41598_2024_60721_MOESM1_ESM.pdf-203-LYN

Genes (40): PLA2G10, YES1, PLA2G1B, PLA2G6, PTPN11, MAPK14, PIK3CG, MAPK8, PLA2G4B, PRKCA, PRKCD, RAF1, PTK2, PIK3CD, PPARG, NOS3, PIK3CA, PTK2B, MAPK1, PNMT, SRC, PLA2G5, PIK3R1, MAPK3, SHH, MAPK10, PLA2G2C, S1PR1, RAC1, MME, SPHK1, PLA2G4A, PLA2G2A, PTPN6, MDH1, STAT3, SYK, PTPRC, NFKB1, MAOB
Column: 41598_2024_60721_MOESM1_ESM.pdf-203-PRKCB

Genes (42): ROCK2, PIK3CG, MAPK8, YWHAG, PLA2G4A, RARG, S1PR2, PTPN6, TYK2, PLA2G10, PLA2G4B, SRC, TNFRSF1A, RXRB, ROCK1, S1PR4, MAPT, PLA2G5, S1PR1, PPARG, PRKCG, MCL1, SPHK2, PLA2G2C, RXRG, RAF1, RAC1, PTPRF, PLA2G2A, PTPN1, NOS1, NR4A1, RET, SPHK1, S1PR3, SREBF2, PLA2G6, PIK3R1, PTPN11, PRKCD, MAPK10, THRB
Column: 41598_2024_60721_MOESM1_ESM.pdf-204-NCOR2

Genes (41): RELA, RARA, PIN1, NR3C1, PRKCE, YWHAG, PGR, NCOR2, PTPN7, STAT3, PDPK1, RAC1, PRKCB, MAPK3, PPARA, MET, YES1, PLA2G4A, MAPK14, RPS6KA3, SRC, RPS6KB1, PRKCA, NTRK1, MKNK2, MAPKAPK2, PRKCH, NFKB1, PTPN11, RAF1, PRKCQ, PTK2, RXRA, MAPK8, RPS6KA5, TERT, RIPK2, PLA2G1B, TYK2, PRKCD, PRKCZ
Column: 41598_2024_60721_MOESM1_ESM.pdf-205-RARB

Genes (34): PRKCD, MKNK2, RARA, S1PR2, PRKCE, PRKCQ, NR3C1, SYK, RPS6KB1, RARG, PTK2, RAC1, SPHK2, S1PR4, PTPN7, TNF, SRC, MAPKAPK2, PLA2G1B, PRKCZ, PLA2G4A, PGR, NFKB1, NCOR2, PTK2B, RARB, STAT3, PIN1, RELA, YES1, MAPK8, RPS6KA5, RIPK2, MAPK3
Column: 41598_2024_60721_MOESM1_ESM.pdf-206-NR3C1

Genes (43): PLA2G10, PRKCE, RXRB, PLA2G5, NOS1, MAPT, RXRG, RPS6KA5, PRKCB, S1PR3, RARG, PRKCG, RAF1, MET, PLA2G1B, RARB, NTRK1, RXRA, MKNK2, SPHK1, TYK2, MAPKAPK2, RET, RELA, MAPK8, ROCK2, ROCK1, PLA2G4B, NCOR2, PTPN6, PTK2, SREBF2, PLA2G6, YWHAG, PLA2G2A, RARA, THRB, PRKCZ, PRKCH, S1PR1, PRKCQ, NR4A1, TERT
Column: 41598_2024_60721_MOESM1_ESM.pdf-207-PLA2G2C

Genes (35): S1PR2, NR4A1, RIPK2, PRKCB, PRKCE, TUBB1, PLA2G4A, PPARA, NDUFB7, NDUFS7, NFE2L2, PTPN11, RPS6KA3, MET, PIK3R1, PRKCD, TNF, MAPT, RPS6KB1, STAT3, NR3C1, RELA, SRC, PRKCQ, RAC1, PRKCA, NDUFB4, RXRA, NFKB1, RET, PGR, PRKCZ, PTK2B, RARA, PTPN7
Column: 41598_2024_60721_MOESM1_ESM.pdf-208-S1PR2

Genes (43): NDUFA3, NDUFS5, NDUFV3, NDUFS3, NDUFA11, MT-ND5, NDUFS6, PIN1, NDUFB8, COXFA4, NDUFAB1, MT-ND1, NDUFA12, NDUFC1, NDUFV1, NDUFB6, PRKCG, NDUFB10, NDUFS4, NDUFS2, NDUFA10, MT-ND3, NDUFA2, NDUFA5, NDUFB5, NDUFC2, MT-ND4, NDUFB2, NDUFA6, NDUFV2, PIK3R1, MT-ND4L, NDUFA9, NDUFS8, RPS6KA3, COXFA4L2, NDUFS1, NDUFB1, NDUFA8, NDUFA7, YWHAG, NDUFB9, NDUFA13
Column: 41598_2024_60721_MOESM1_ESM.pdf-209-NDUFB3

Genes (9): MAPT, MELK, MDH1, MCL1, MMP1, MET, MME, METAP2, MDM2
Column: 41598_2024_60721_MOESM1_ESM.pdf-210-MAPT

Genes (37): PDGFRA, PDPK1, TOP2A, STAT3, TTK, PLK1, PAOX, RAC1, PTPN1, MT-ND2, NDUFA8, NDUFA1, PCNA, NDUFA12, PTPN11, NDUFB5, SRC, PTPN2, MMP7, NDUFAB1, MMP13, PER2, PIK3R1, TERT, COXFA4, TYMS, PRCP, PIK3CA, PIK3CB, PRKDC, PIM1, PTK2, PIK3CD, NOS2, NDUFS4, MMP3, PPARD
Column: 41598_2024_60721_MOESM1_ESM.pdf-210-MT-ND6

Genes (12): MMP13, MMP7, MPEG1, MMP12, MT-ND1, MMP9, MMP8, MMP1, MMP14, MPO, MSR1, MMP3
Column: 41598_2024_60721_MOESM1_ESM.pdf-211-MMP1

Genes (33): NDUFC2, NDUFB5, MMP3, NDUFAF3, NDUFS6, NDUFB7, NDUFAF1, NDUFS7, NDUFB3, NDUFS3, TLR8, NDUFB9, PTGS1, NDUFB4, PRKCA, MMP14, STAT3, NDUFV1, SRC, MMP9, NDUFB11, PTPRC, NDUFA2, PLA2G7, MMP16, NDUFA7, NDUFA10, NDUFA9, NDUFS8, NDUFB10, PRSS1, NDUFB8, NDUFS4
Column: 41598_2024_60721_MOESM1_ESM.pdf-211-PRSS1

Genes (43): NDUFS3, NDUFB2, MT-ND2, NDUFB1, NDUFA8, NDUFA6, MT-ND5, NDUFA13, NDUFB7, MT-ND4L, NDUFC2, NDUFAF1, NDUFA3, NDUFS6, NDUFAB1, NDUFA9, NDUFB4, NDUFS1, MT-ND6, NDUFB10, NDUFA7, COXFA4, NDUFA10, NDUFS5, NDUFB3, NDUFS2, NDUFA12, MT-ND3, MT-ND4, NDUFAF4, NDUFA1, NDUFA11, NDUFA2, NDUFB5, NDUFB8, NDUFB9, NDUFS4, NDUFB6, NDUFC1, NDUFB11, NDUFV3, NDUFS7, NDUFA5
Column: 41598_2024_60721_MOESM1_ESM.pdf-212-NDUFV2

Genes (43): MT-ND3, NDUFA12, NDUFV2, NDUFB11, NDUFB3, NDUFA11, NDUFB6, NDUFA6, NDUFA8, NDUFA9, NDUFB7, NDUFB4, NDUFB2, NDUFA5, NDUFV1, NDUFA3, NDUFS6, NDUFC2, MT-ND4, NDUFB9, NDUFV3, NDUFA13, NDUFA2, NDUFS3, NDUFA1, NDUFAF3, NDUFB1, NDUFAB1, MT-ND5, NDUFB10, COXFA4, NDUFAF1, MT-ND6, MT-ND4L, NDUFB5, NDUFS7, NDUFS5, NDUFS1, NDUFS2, NDUFS4, NDUFC1, NDUFA10, NDUFAF4
Column: 41598_2024_60721_MOESM1_ESM.pdf-213-NDUFS8

Genes (43): MT-ND4, MT-ND4L, NDUFAF1, NDUFV1, NDUFA6, NDUFA12, NDUFS3, NDUFC2, MT-ND6, NDUFB10, NDUFA8, NDUFB9, NDUFB6, NDUFB1, MT-ND5, NDUFS8, NDUFA3, NDUFV2, NDUFB4, NDUFA1, NDUFA13, NDUFA2, NDUFB11, NDUFAF4, NDUFV3, NDUFA7, NDUFA11, NDUFB5, NDUFA10, NDUFA5, NDUFS6, NDUFB7, COXFA4, NDUFAF3, NDUFS7, NDUFS2, NDUFC1, NDUFB2, NDUFS1, NDUFS5, NDUFA9, NDUFB3, NDUFAB1
Column: 41598_2024_60721_MOESM1_ESM.pdf-214-NDUFB8

Genes (43): NDUFS6, NDUFA2, NDUFA8, NDUFV1, MT-ND4L, NDUFS3, NDUFAF4, NDUFB1, MT-ND6, NDUFA5, NDUFC2, NDUFAF1, NDUFB5, NDUFV2, NDUFAB1, NDUFB4, NDUFB9, NDUFS2, NDUFS5, NDUFB6, NDUFA1, NDUFA9, NDUFA10, NDUFB3, NDUFB11, NDUFB8, NDUFS1, NDUFA13, NDUFS8, NDUFA12, NDUFA7, COXFA4, NDUFB2, NDUFA6, NDUFAF3, NDUFC1, NDUFS7, NDUFV3, NDUFB7, MT-ND5, NDUFB10, NDUFA11, NDUFA3
Column: 41598_2024_60721_MOESM1_ESM.pdf-215-NDUFS4

Genes (41): NDUFB2, MT-ND5, NDUFB6, NDUFB8, NDUFB5, NDUFB1, NDUFA6, NDUFS6, MT-ND6, NDUFA1, NDUFA8, NDUFB10, NDUFA9, NDUFS3, NDUFB7, NDUFS7, NDUFA13, NDUFA7, NDUFA12, NDUFB4, NDUFV1, NDUFA11, NDUFB11, NDUFA10, NDUFC2, NDUFA3, COXFA4, NDUFS4, NDUFA2, NDUFAF1, NDUFA5, NDUFS1, NDUFAB1, NDUFC1, NDUFS8, NDUFS2, NDUFB9, NDUFV2, NDUFB3, NDUFV3, NDUFS5
Column: 41598_2024_60721_MOESM1_ESM.pdf-216-NDUFS4

Genes (42): NDUFA13, NDUFA11, NDUFS5, NDUFA8, NDUFA10, NDUFA3, NDUFV2, NDUFA1, NDUFAF4, NDUFA12, NDUFB6, NDUFS4, NDUFB11, NDUFC1, NDUFB8, NDUFS7, NDUFB1, NDUFB10, NDUFB3, NDUFB5, NDUFA9, NDUFS1, NDUFAB1, NDUFS2, COXFA4, NDUFS8, NDUFAF1, NDUFAF3, NDUFC2, NDUFB2, NDUFV3, NDUFB4, NDUFA5, NDUFA7, MT-ND6, NDUFV1, NDUFS3, NDUFB7, NDUFS6, NDUFB9, NDUFA2, NDUFA6
Column: 41598_2024_60721_MOESM1_ESM.pdf-217-NDUFS8

Genes (5): MTOR, MTNR1A, NCOR1, MT-ND6, NAMPT
Column: 41598_2024_60721_MOESM1_ESM.pdf-218-MT-ND6

Genes (43): NDUFC1, PNP, NR3C1, RPS6KB1, NR1D1, NDUFAF4, PRKCG, PRKCD, PIK3R1, RELA, NR1H2, SIRT2, NDUFA3, NDUFAB1, PDK1, NDUFV3, NDUFB2, NFKB1, TERT, NDUFA5, PIK3CD, RARA, PRKCA, PRKCB, NDUFS2, NDUFS5, PIK3CB, PPARG, NDUFA1, NDUFA12, NDUFA8, STAT3, NDUFS1, NDUFV2, PRKDC, YWHAG, NDUFA6, MTNR1B, NDUFA13, NDUFB1, NDUFB6, PIK3CA, NDUFA11
Column: 41598_2024_60721_MOESM1_ESM.pdf-218-NDUFAF3

Genes (30): THRB, SMARCA2, VCP, PSEN1, RXRG, NR1H2, NR1H4, RXRA, NR1I2, RORC, RARB, THRA, NR4A1, PPARA, NR1H3, PPARD, PSEN2, PIN1, PGR, VDR, NR1D1, PPARG, NFKB1, RARG, PSENEN, NR3C1, RELA, NCOR2, RXRB, RARA
Column: 41598_2024_60721_MOESM1_ESM.pdf-219-RORA

Genes (40): NDUFB1, NDUFB4, NDUFA7, NDUFS4, NDUFB2, NDUFA6, NDUFA13, NDUFA3, NDUFAF1, NDUFB6, NDUFV2, NDUFB7, NDUFA12, NDUFV1, NDUFS7, NDUFS2, COXFA4, NDUFB11, NDUFB5, NDUFB3, NDUFA5, NDUFS3, NDUFA2, NDUFB9, NDUFS8, NDUFA11, NDUFA9, NDUFA8, NDUFS6, NDUFC1, NDUFV3, NDUFAB1, NDUFAF3, NDUFS1, NDUFS5, NDUFC2, NDUFA10, NDUFB8, NDUFAF4, NDUFB10
Column: 41598_2024_60721_MOESM1_ESM.pdf-220-NDUFB4

Genes (39): NDUFS4, NDUFB2, NDUFB6, NDUFB7, NDUFC2, NDUFA11, NDUFA3, NDUFS2, NDUFV1, COXFA4, NDUFAB1, NDUFB3, NDUFA2, NDUFA7, NDUFS3, NDUFB1, NDUFS8, NDUFB9, NDUFAF4, NDUFB10, NDUFS6, NDUFS1, NDUFA9, NDUFC1, NDUFB5, NDUFA12, NDUFA6, NDUFAF3, NDUFA13, NDUFB4, NDUFV3, NDUFV2, NDUFA5, NDUFA8, NDUFS5, NDUFB8, NDUFAF1, NDUFB11, NDUFS7
Column: 41598_2024_60721_MOESM1_ESM.pdf-221-NDUFA2

Genes (39): NDUFB10, NDUFB2, NDUFA5, NDUFA9, NDUFB1, NDUFB11, NDUFB8, COXFA4, NDUFS5, NDUFAF3, NDUFA12, NDUFV2, NDUFB3, NDUFC1, NDUFB9, NDUFA7, NDUFS1, NDUFS7, NDUFS6, NDUFA13, NDUFC2, NDUFA2, NDUFB7, NDUFS3, NDUFV1, NDUFB5, NDUFA3, NDUFAF2, NDUFS8, NDUFS2, NDUFA8, NDUFB4, NDUFS4, NDUFAF1, NDUFB6, NDUFA6, NDUFAF4, NDUFV3, NDUFAB1
Column: 41598_2024_60721_MOESM1_ESM.pdf-222-NDUFB10

Genes (37): NDUFB10, NDUFV2, NDUFA13, NDUFB11, NDUFAF3, NDUFC1, NDUFB3, NDUFA3, NDUFS7, NDUFB1, NDUFA8, NDUFB9, NDUFA9, NDUFA2, COXFA4, NDUFB7, NDUFS1, NDUFA6, NDUFB8, NDUFB5, NDUFV3, NDUFB6, NDUFS6, NDUFA7, NDUFS3, STAT3, NDUFV1, NDUFS5, NDUFC2, NDUFB4, NDUFB2, NDUFAB1, NDUFAF1, NDUFA5, NDUFS8, NDUFS2, NDUFS4
Column: 41598_2024_60721_MOESM1_ESM.pdf-223-NDUFS4

Genes (31): NDUFAF1, NDUFB4, NDUFA8, NDUFB7, NDUFA3, NDUFB8, NDUFS7, NDUFA6, NDUFC1, NDUFAF3, NDUFAF4, NDUFB3, NDUFS2, NDUFS5, NDUFB10, COXFA4, NDUFS1, NDUFB9, NDUFV2, NDUFV1, NDUFA9, NDUFB2, NDUFS8, NDUFB6, NDUFAB1, NDUFV3, NDUFC2, NDUFB1, NDUFA5, NDUFB11, NDUFS4
Column: 41598_2024_60721_MOESM1_ESM.pdf-224-NDUFA4

Genes (34): NDUFA5, NDUFB1, NDUFB3, NDUFA6, NDUFB7, NDUFS8, NDUFS5, NDUFC2, NDUFV3, NDUFAF4, NDUFAF1, NDUFB4, NDUFS1, NDUFB8, NDUFV1, NDUFB6, NDUFS7, NDUFC1, COXFA4, NDUFA7, NDUFS3, NDUFA9, NDUFS4, NDUFA8, NDUFAF3, NDUFS2, NDUFB11, NDUFB2, NDUFS6, NDUFV2, NDUFB10, NDUFAB1, NDUFB9, NDUFB5
Column: 41598_2024_60721_MOESM1_ESM.pdf-225-NDUFS3

Genes (32): NDUFS2, NDUFB4, NDUFB9, NDUFB11, NDUFB1, NDUFB10, NDUFAF1, NDUFB2, NDUFAB1, NDUFA5, COXFA4L2, NDUFS7, NDUFB8, NDUFB5, NDUFB3, NDUFS5, NDUFV3, NDUFC1, NDUFB7, NDUFA9, NDUFS3, NDUFV2, NDUFA6, NDUFB6, NDUFS4, NDUFS8, NDUFA8, NDUFS6, NDUFS1, NDUFA7, NDUFC2, NDUFV1
Column: 41598_2024_60721_MOESM1_ESM.pdf-226-NDUFAF1

Genes (32): NDUFV2, NDUFV3, NDUFS3, NDUFS6, NDUFC2, NDUFA6, NDUFS7, NDUFB2, NDUFB10, NDUFB9, NDUFC1, NDUFS2, NDUFA9, NDUFS4, NDUFB4, NDUFB3, NDUFB7, NDUFAF3, NDUFB11, NDUFV1, NDUFAB1, NDUFAF1, NDUFB5, NDUFS5, NDUFAF4, NDUFA7, NDUFS1, NDUFS8, NDUFB1, NDUFB8, NDUFA8, NDUFB6
Column: 41598_2024_60721_MOESM1_ESM.pdf-227-NDUFS8

Genes (30): NDUFB1, NDUFAF3, NDUFS7, NDUFB8, NDUFS1, NDUFB4, NDUFB5, NDUFB10, NDUFS6, NDUFAB1, NDUFV2, NDUFA9, NDUFS8, NDUFC1, NDUFAF4, NDUFV1, NDUFV3, NDUFB2, NDUFA8, NDUFC2, NDUFS2, NDUFS4, NDUFS5, NDUFB9, NDUFB11, NDUFAF1, NDUFB6, NDUFB3, NDUFS3, NDUFB7
Column: 41598_2024_60721_MOESM1_ESM.pdf-228-NDUFC1

Genes (28): NDUFS3, NDUFB1, NDUFS6, NDUFS8, NDUFB5, NDUFV1, NDUFS2, NDUFS4, NDUFB7, NDUFB4, NDUFS5, NDUFB2, NDUFB9, NDUFAF1, NDUFAB1, NDUFB8, NDUFS1, NDUFS7, NDUFB3, NDUFC1, NDUFC2, NDUFB11, NDUFB10, NDUFB6, NDUFV2, NDUFV3, NDUFAF3, NDUFAF4
Column: 41598_2024_60721_MOESM1_ESM.pdf-229-NDUFB9

Genes (27): NDUFB8, NDUFB10, NDUFB9, NDUFS1, NDUFB7, NDUFB5, NDUFB11, NDUFC2, NDUFV2, NDUFS8, NDUFS2, NDUFV3, NDUFB2, NDUFAF3, NDUFAF1, NDUFV1, NDUFAF4, NDUFS5, NDUFB3, NDUFS6, NDUFS7, NDUFB4, NDUFS4, NDUFC1, NDUFS3, NDUFB6, NDUFB1
Column: 41598_2024_60721_MOESM1_ESM.pdf-230-NDUFS2

Genes (26): NDUFS3, NDUFAF3, NDUFV2, NDUFS7, NDUFB5, NDUFB4, NDUFB3, NDUFS8, NDUFC2, NDUFB1, NDUFS6, NDUFB6, NDUFB8, NDUFB7, NDUFV3, NDUFB9, NDUFB10, NDUFS4, NDUFAF4, NDUFB2, NDUFS5, NDUFB11, NDUFC1, NDUFV1, NDUFS1, NDUFS2
Column: 41598_2024_60721_MOESM1_ESM.pdf-231-NDUFB6

Genes (24): NDUFS3, NDUFS1, NDUFV1, NDUFS5, NDUFS7, NDUFC1, NDUFB5, NDUFV3, NDUFB4, NDUFB9, NDUFB8, NDUFB3, NDUFV2, NDUFB7, NDUFS6, NDUFB2, NDUFB1, NDUFS2, NDUFB11, NDUFC2, NDUFB10, NDUFS8, NDUFS4, NDUFB6
Column: 41598_2024_60721_MOESM1_ESM.pdf-232-NDUFB9

Genes (21): NDUFB2, NDUFB4, NDUFB5, NDUFS8, NDUFB7, NDUFV1, NDUFS1, NDUFS2, NDUFS4, NDUFV2, NDUFB8, NDUFC2, NDUFS5, NDUFS3, NDUFS7, NDUFC1, NDUFB9, NDUFB3, NDUFS6, NDUFB6, NDUFV3
Column: 41598_2024_60721_MOESM1_ESM.pdf-233-NDUFS5

Genes (19): NDUFV2, NDUFB8, NDUFB7, NDUFB9, NDUFS1, NDUFS8, NDUFC2, NDUFS2, NDUFV1, NDUFS7, NDUFC1, NDUFV3, NDUFS5, NDUFS3, NDUFS4, NDUFB6, NDUFB4, NDUFS6, NDUFB5
Column: 41598_2024_60721_MOESM1_ESM.pdf-234-NDUFV1

Genes (17): NDUFS1, NDUFB9, NDUFS8, NDUFS5, NDUFC1, NDUFS6, NDUFB7, NDUFS7, NDUFB6, NDUFS3, NDUFB8, NDUFV2, NDUFS2, NDUFS4, NDUFC2, NDUFV1, NDUFV3
Column: 41598_2024_60721_MOESM1_ESM.pdf-235-NDUFV2

Genes (14): NDUFC2, NDUFS5, NDUFV3, NDUFS1, NDUFS6, NDUFB9, NDUFS3, NDUFV2, NDUFV1, NDUFS8, NDUFS7, NDUFS2, NDUFC1, NDUFS4
Column: 41598_2024_60721_MOESM1_ESM.pdf-236-NDUFC2

Genes (5): NDUFS4, NDUFS2, NDUFS3, NDUFC2, NDUFS1
Column: 41598_2024_60721_MOESM1_ESM.pdf-237-NDUFC2

Genes (11): NDUFS2, NDUFS4, NDUFV2, NDUFS7, NDUFS6, NDUFS8, NDUFS3, NDUFV1, NDUFV3, NDUFS5, NDUFS1
Column: 41598_2024_60721_MOESM1_ESM.pdf-237-NDUFS7

Genes (8): NDUFS6, NDUFS7, NDUFV1, NDUFS8, NDUFV2, NDUFS5, NFKB1, NFE2L2
Column: 41598_2024_60721_MOESM1_ESM.pdf-238-NDUFS4

Genes (27): PRKCQ, TNFRSF1A, TERT, RAF1, TYK2, PARP1, PRKCA, STAT3, NQO1, NDUFS8, TLR2, PSMB5, XPO1, ROCK2, NDUFS7, NLRP3, ROCK1, PSMB8, NDUFV1, NDUFV2, SYK, PRKCZ, NDUFV3, TDP2, PDPK1, NDUFS6, PRKCB
Column: 41598_2024_60721_MOESM1_ESM.pdf-238-NDUFV3

Genes (12): NR1D1, NOS2, NR1H2, NLRP1, NFKB1, NOS1, NOS3, NOX4, NOX1, NQO1, NLRP3, NOTUM
Column: 41598_2024_60721_MOESM1_ESM.pdf-239-NFKB1

Genes (34): RXRA, TNF, ODC1, NR3C1, RORA, STAT3, RELA, RAC1, TYK2, PRKCA, PDPK1, NOS3, SYK, PPARA, SHH, PTPN11, PPARD, PIK3R1, PRKCD, NOS2, SLC27A2, SRC, RPS6KA5, WNT3A, TNNI3, NOX4, NR1H3, PIK3CA, NR2E3, PTPN1, NLRP3, PRKCB, PPARG, PAOX
Column: 41598_2024_60721_MOESM1_ESM.pdf-239-SRC

Genes (10): NTRK1, NR1H4, NR1I2, NR1I3, NR1H2, NR3C2, NR2F2, NR4A1, NR1H3, NR3C1
Column: 41598_2024_60721_MOESM1_ESM.pdf-240-NR1H2

Genes (24): PIK3R1, SMARCA2, PPARA, PPARG, RPS6KA5, PPARD, RXRG, TNF, SCD, RELA, PIK3CB, PLIN1, NR3C2, PTPN11, RXRA, RAC1, RARA, PIK3CA, SMARCA4, STAT3, PER2, PGR, RET, RXRB
Column: 41598_2024_60721_MOESM1_ESM.pdf-240-PLIN1

Genes (13): PCNA, OPRD1, PBRM1, PABPC1, PASK, P2RX3, PARP2, PAOX, OPRM1, ODC1, PARP1, NTRK1, PAFAH1B2
Column: 41598_2024_60721_MOESM1_ESM.pdf-241-NTRK1

Genes (36): PLK1, SLC27A2, SMARCA2, PRKDC, TOP1, PRKCZ, PSMB8, POLK, PCNA, SMARCA4, POLB, PLA2G4A, YWHAG, OPRM1, PIK3R1, PTPN6, RARA, RPS6KB1, RELA, P2RX7, PLA2G10, PLA2G4B, TOP2A, TYMS, RAD52, PLA2G6, PSMB5, STAT6, PLA2G7, PLA2G5, PLA2G2C, POLA1, SAE1, PARP2, PLA2G1B, PLA2G2A
Column: 41598_2024_60721_MOESM1_ESM.pdf-241-PIK3CD

Genes (10): PDE3A, PDE4B, PDGFRB, PDCD4, PDE3B, PDE4D, PCNA, PDE10A, PDGFRA, PDE2A
Column: 41598_2024_60721_MOESM1_ESM.pdf-242-PCNA

Genes (31): POLL, TNK2, TOP1, SPHK1, PTPN11, PIK3CD, TTK, PDE5A, STAT6, RAF1, POLM, POLA1, POLH, PTPN6, SRC, PIK3CG, PTPN2, PDE4D, PDE7A, PLAU, PIK3CB, PIK3R1, PDGFRB, RAC1, TOP2A, STAT3, RPS6KB1, TYK2, PIK3CA, PTK2, PDE3B
Column: 41598_2024_60721_MOESM1_ESM.pdf-242-VCP

Genes (8): PIK3C2B, PFKFB3, PI4KB, PDGFRB, PDK1, PGR, PDPK1, PER2
Column: 41598_2024_60721_MOESM1_ESM.pdf-243-PDGFRB

Genes (27): PRKCB, PIK3CG, PRKCE, PRKCD, YWHAG, PRKCA, PIK3C2B, S1PR1, RELA, RAC1, PIK3CD, PTK2B, PTPN11, PRKCQ, PIK3CB, SRC, PTPN1, PIK3R1, PRKCG, PRKCZ, PPP1CC, RPS6KB1, STAT3, PIK3CA, RIPK2, TGFBR1, RPS6KA3
Column: 41598_2024_60721_MOESM1_ESM.pdf-243-YES1

Genes (25): PRKCD, TXK, PTPN1, PRKCZ, PIK3CD, PTPN6, THRB, PTK2, THRA, S1PR1, TYK2, PRKCQ, PTPN11, SRC, RPS6KB1, RELA, PIK3R1, PIK3CG, RAC1, YES1, STAT3, SYK, RET, RAF1, PIK3CB
Column: 41598_2024_60721_MOESM1_ESM.pdf-244-PIK3CD

Genes (25): PTK2B, THRA, PTPN6, RELA, RET, PTK2, TGFBR1, PIK3CG, S1PR1, RPS6KB1, PTPN11, THRB, PRKCZ, RAF1, TXK, PRKCD, STAT3, PIK3R1, TLR2, TYK2, YES1, SRC, SYK, RAC1, PTPN1
Column: 41598_2024_60721_MOESM1_ESM.pdf-245-PIK3R1

Genes (9): PIK3R1, PIM1, PLA2G2A, PLA2G4A, PLA2G2C, PLA2G1B, PIN1, PLA2G4B, PLA2G10
Column: 41598_2024_60721_MOESM1_ESM.pdf-246-PIK3R1

Genes (22): RORA, PLA2G1B, PIM2, RORC, TYK2, PKM, PLA2G2A, RAF1, PTGS1, PRKCA, PRKCD, PRKCZ, PTGS2, PLA2G4B, PRKCG, STAT3, SYK, PRKCB, PLK1, PLA2G7, YWHAG, PLA2G5
Column: 41598_2024_60721_MOESM1_ESM.pdf-246-YES1

Genes (14): PLIN1, POLB, PLAU, POLL, PLA2G6, PLK1, POLH, PPARD, PPARA, POLM, POLA1, PLA2G5, PLA2G4B, PNP
Column: 41598_2024_60721_MOESM1_ESM.pdf-247-PLA2G4B

Genes (30): PRKCG, PRKCB, POLK, POLM, PRKCA, PRKCD, RXRG, PPP1CC, TYMP, PRKCE, SIRT2, SRC, POLA1, PTGS1, ROCK2, VCP, TTK, RELA, TOP2A, PRKDC, TNF, RXRB, TERT, RXRA, PTGS2, TDP1, PPARG, PLA2G7, TYMS, WEE1
Column: 41598_2024_60721_MOESM1_ESM.pdf-247-PTGS2

Genes (37): TERT, PRKCG, VDR, YWHAG, PTK2, PRKCE, ROCK2, SMARCA2, SMARCA4, SRC, RPS6KB1, PRKCH, SREBF2, RPS6KA3, RXRG, RXRB, TGFBR1, SPHK1, TOP2A, PTK2B, RELA, RET, PRKCD, TNF, RXRA, SLC6A3, PRKCB, RAF1, ROCK1, RARA, SPHK2, VCP, TBXA2R, TRPM8, PRKCZ, PRKCQ, RAC1
Column: 41598_2024_60721_MOESM1_ESM.pdf-248-TNFRSF1A

Genes (25): TRPA1, RAF1, VHL, PRKCD, RELA, PTK2, PTK2B, PRKCZ, RAC1, YES1, SPHK2, PRKCE, TRPV1, TBXA2R, SRC, SPHK1, PRKDC, PRKCG, TOP2A, TYR, PRKCQ, SLC6A3, PRKCH, STAT3, SHH
Column: 41598_2024_60721_MOESM1_ESM.pdf-249-RPS6KB1

Genes (6): PRKCZ, PRKCG, PRKDC, PSEN1, PRKCQ, PRKCH
Column: 41598_2024_60721_MOESM1_ESM.pdf-250-PRKCG

Genes (29): PTK2B, PSEN2, TOP2A, RELA, PTPN11, RIPK2, TDP1, TOP1, VHL, SRC, SPHK1, ROCK1, RAF1, RASGRP1, PRKCH, RARA, RXRA, TNF, SLC6A3, RXRB, PTK2, TNFRSF1A, TGFBR1, RXRG, TDP2, TBXA2R, PTPN6, ROCK2, PRKCQ
Column: 41598_2024_60721_MOESM1_ESM.pdf-250-SPHK2

Genes (13): PTPN11, PTK2B, PTGS2, PSEN2, PTGES, PSMB8, PTGER1, PTAFR, PTGS1, PTK2, PTPN1, PSMB5, PTGDR
Column: 41598_2024_60721_MOESM1_ESM.pdf-251-PSEN1

Genes (26): PTGS1, PTK2B, SHH, RAC1, RELA, TBXAS1, TYK2, SYK, PTPN7, RET, PTGFR, SRC, PSMB8, VCP, PTGER2, UBLCP1, PTPRF, YES1, PSENEN, RPS6KB1, PTPN11, PTPN6, ROCK2, PTGS2, ROCK1, STAT3
Column: 41598_2024_60721_MOESM1_ESM.pdf-251-PSENEN

Genes (8): PTPN11, PTPRC, RARA, RAF1, PTPN6, PTPN2, RAD52, RAC1
Column: 41598_2024_60721_MOESM1_ESM.pdf-252-PTPN11

Genes (29): PTPRF, PTPRC, THRA, PTPN6, STAT3, RET, TBXA2R, TLR8, SRC, TYK2, S1PR4, RXRG, ROCK2, THRB, YWHAG, S1PR1, RELA, PTPN7, RPS6KB1, TLR1, STK3, RARG, RARB, S1PR3, TERT, VDR, STAT6, SYK, YES1
Column: 41598_2024_60721_MOESM1_ESM.pdf-252-PTPN2

Genes (13): RORA, RBP4, RORC, RORB, RARA, ROCK1, RET, ROCK2, RARB, RELA, RPS6KB1, RARG, RPS6KA3
Column: 41598_2024_60721_MOESM1_ESM.pdf-253-RARA

Genes (24): RXRB, RXRG, RXRA, TDP2, ROCK2, XPO1, THRA, TGM2, VDR, ROCK1, TNFRSF1A, TNF, RARG, TYK2, RORC, TTR, RPS6KA5, STAT3, TLR2, SYK, RORB, THRB, SRC, SMARCA4
Column: 41598_2024_60721_MOESM1_ESM.pdf-253-RXRB

Genes (21): SAE1, SPHK2, SRC, SOAT1, SCN5A, SHH, SLC18A2, SMARCA2, S1PR3, SPTLC1, SCD, SQLE, RXRG, SMARCA4, SIGMAR1, RXRB, SPHK1, S1PR1, RPS6KB1, SLC18A3, RXRA
Column: 41598_2024_60721_MOESM1_ESM.pdf-254-RPS6KB1

Genes (29): TOP2A, RXRG, SREBF2, TGFBR1, SRC, YES1, VHL, THRB, THRA, SCN9A, VCP, SQLE, TERT, UBA2, SLC18A3, SMARCA4, RXRB, STAT3, STS, VDR, SCD, SYK, TNF, TNFRSF1A, SPTLC2, S1PR4, SPHK2, SLC5A7, TYK2
Column: 41598_2024_60721_MOESM1_ESM.pdf-254-RXRA

Genes (23): TPO, TNNC1, TDP1, SRD5A1, STAT3, XPO1, UBLCP1, TTL, TAS1R1, TTK, TOP2A, TLR2, STAT6, TLR1, TOP1, TNNI3, TBXA2R, TNF, THRA, SYK, SRD5A2, TGFBR1, SRC
Column: 41598_2024_60721_MOESM1_ESM.pdf-255-SRC

Genes (31): TNFRSF1A, UGT2B7, TLR2, TBXA2R, TNK2, YWHAG, VDR, TYK2, TLR8, TYR, XPO1, YES1, SRD5A2, TOP2A, STAT6, TNNT2, TUBB1, TOP1, TTK, TXK, SYK, TAS2R31, VCP, THRB, TYMS, TLR9, TNNI3, TRPV1, TGM2, UBA2, TNF
Column: 41598_2024_60721_MOESM1_ESM.pdf-255-STAT3

Genes (41): ADRA2C, MAPK1, NOS2, AKT1, NFKB1, ADRA2B, PRKCZ, PIK3CG, PRKCQ, AKT3, RPS6KB1, CNR1, HTR2C, PDPK1, BTK, ADRA2A, F2, PRKCE, PRKCD, CHRM1, PIK3CA, S1PR1, CCR5, PRKCG, CXCL12, RAF1, GNAO1, MTOR, GNAI3, PIK3CD, RELA, GSK3B, IKBKB, STAT3, MAPK3, JAK3, PIK3CB, BRAF, CASP9, PTPN11, NOS3
Column: 41598_2024_60721_MOESM1_ESM.pdf-257-NOS1

Genes (41): FGR, INSR, ERBB2, MT-ND4, JAK1, NTRK1, NDUFA1, MT-ND2, MT-ND6, YWHAG, MT-ND5, EGFR, HCK, NDUFV3, SRC, NDUFAF1, NDUFA5, PTPN6, LCK, MT-ND3, ACHE, MT-ND4L, HSP90AA1, PRKCA, PTPN1, NDUFAF4, MT-ND1, MAPK14, APP, LYN, PIK3R1, NDUFA3, NDUFC1, YES1, PDGFRB, ABL1, PRKCB, NDUFA11, NDUFAF3, RAC1, MAPK8
Column: 41598_2024_60721_MOESM1_ESM.pdf-258-GNAI1

Genes (41): PARP1, POLA1, NDUFB9, NDUFB10, NDUFB3, CDK9, CCNH, NDUFS6, NDUFB1, PLK1, NDUFA12, NDUFA7, NDUFB11, NDUFS4, NDUFS7, NDUFV2, NDUFS2, NDUFA13, MAPT, NDUFA9, APOBEC3G, NDUFB8, NDUFC2, NDUFS8, NDUFA2, NDUFA6, NDUFB5, NDUFS1, NDUFS3, NDUFA8, NDUFB7, NDUFV1, KIF11, NDUFS5, NDUFAB1, NDUFB6, APOBEC3A, DNMT1, NDUFA10, COXFA4, NDUFB4
Column: 41598_2024_60721_MOESM1_ESM.pdf-259-NDUFB2

Genes (41): CHEK1, HDAC2, PPARG, CDC25A, MDM2, CDK7, CCNE1, THRA, CCNB3, PCNA, PPARA, CDK4, TERT, PGR, CCNB1, NR1H3, CCNA1, CCNE2, SMARCA4, NCOR1, EZH2, KDM1A, PRKDC, TTK, FEN1, AURKA, RORA, TOP2A, CCNA2, CDK2, CDK1, CCND1, CDK5, TYMS, FABP4, HDAC4, THRB, CDC25B, KAT2B, PPARD, CCNB2
Column: 41598_2024_60721_MOESM1_ESM.pdf-260-AURKB

Genes (41): PTGS1, PLA2G4B, AR, CYP17A1, EP300, ALOX5, RXRB, RXRG, CA5A, CYP1A2, CES2, RARA, RARB, CYP3A4, CA14, PLA2G4A, CA4, RARG, PLA2G1B, NCOR2, JUN, FABP1, CYP19A1, HDAC3, HIF1A, RXRA, ESR1, CYP2C9, PLA2G5, HSD11B1, CES1, UGT2B7, ALOX15, PTGS2, HDAC1, NR2F2, HSD17B3, MAOB, CA5B, MAOA, CYP2C19
Column: 41598_2024_60721_MOESM1_ESM.pdf-261-NR3C1

Genes (28): NDUFS2, CDK5, IGF1R, NDUFAF4, GSK3B, SRC, NDUFV2, POLA1, PRKDC, NDUFAF3, NDUFV3, NFKB1, NDUFS1, CCNB1, NDUFA10, NDUFS8, PLA2G4A, RAC1, PTPN2, TYMS, CES1, NR2F2, INSR, PTPN1, JUN, NDUFB11, NDUFA11, KDM1A
Column: 41598_2024_60721_MOESM1_ESM.pdf-263-YES1

Genes (22): IGF1R, TTK, RAC1, PTPN2, LYN, CES1, ERBB2, SRC, HDAC2, CCNB1, APP, NDUFS1, YES1, PRKCA, EGFR, CCNB2, PTPN1, NDUFAF4, PPP1CC, NR2F2, PRKCQ, PRKCD
Column: 41598_2024_60721_MOESM1_ESM.pdf-264-AKT1

Genes (26): MAPK1, SRC, NDUFA5, PLA2G4A, PTPN1, NDUFV2, NDUFS5, PRKCD, LYN, NDUFS7, PRKDC, CES1, NDUFV1, NCOR2, PTPN2, NDUFA2, JAK1, NDUFA12, NDUFS3, NDUFA9, NDUFS2, RAC1, NDUFB8, CDK9, NDUFS1, NDUFS8
Column: 41598_2024_60721_MOESM1_ESM.pdf-265-PTPN1

Genes (28): PARP1, TOP2A, NDUFS3, JAK1, CES1, MAPK1, SRC, NDUFV2, NDUFA9, APP, EGFR, YES1, NDUFB10, NDUFS8, PTPN11, ERBB2, PTPN1, PCNA, CDK1, LYN, NDUFA10, NDUFA5, RAC1, NR2F2, NDUFS7, NDUFS1, NDUFV1, NDUFA2
Column: 41598_2024_60721_MOESM1_ESM.pdf-266-NDUFA12

Genes (23): NDUFV2, NDUFV3, NDUFA12, PTPN2, NDUFA2, PRKCA, PTPN11, LPAR1, SRC, ERBB2, EGFR, NDUFS1, CES1, RAC1, PRKCD, NDUFV1, PRKDC, PRKCQ, APP, KIF11, PTPN1, NDUFS2, NDUFA9
Column: 41598_2024_60721_MOESM1_ESM.pdf-267-NDUFV2

Genes (24): SRC, PPP1CC, ERBB2, JAK1, NDUFV1, LYN, PRKCD, RAC1, IGF1R, PTPN1, APP, NDUFS3, YES1, PTPN2, PIK3R1, NDUFA12, PRKCQ, MAOA, NDUFB11, EGFR, NDUFS7, NDUFA10, CES1, PRKCA
Column: 41598_2024_60721_MOESM1_ESM.pdf-268-ERBB2

Genes (25): PRKCD, NDUFB9, PTPN1, PIK3CB, ERBB2, LYN, CES1, PRKCQ, DNM1, NDUFS2, NDUFV2, YES1, NDUFV3, NDUFA9, RAC1, SRC, NDUFAF1, NDUFS3, NDUFAF4, PTPN2, NDUFA6, NDUFS1, EGFR, DNMT1, NDUFA10
Column: 41598_2024_60721_MOESM1_ESM.pdf-269-PTPN1

Paper: PMC11130167 (part 4 of 4)
